Paper: PMC10881158 (part 4 of 6)
Gene lists read by software from the paper's tables and supplementary files (Rummagene). Names were converted to human gene symbols, whatever the organism studied; row order is not kept.

Column: mbc-35-ar15-s006.xls-RNF5-KO-Symbol
Genes (1851): ABCA2, ABCA3, ABCA5, ABCB9, ABCC10, ABRAXAS1, ABRAXAS2, ABTB1, ABTB2, ABTB3, ACP2, ACP3, ACP5, ADA, ADA2, ADAM8, ADRB2, ADRM1, AGA, AHNAK, AIRE, AKT1, AKT2, AKT3, AKTIP, ALDOB, ALG13, AMBRA1, AMFR, ANAPC1, ANAPC10, ANAPC11, ANAPC13, ANAPC15, ANAPC16, ANAPC2, ANAPC4, ANAPC5, ANAPC7, ANK3, ANKFY1, ANKIB1, ANKRD13A, ANKRD13B, ANKRD27, ANKUB1, ANPEP, ANXA11, AP1B1, AP1G1, AP1G2, AP1M1, AP1M2, AP1S1, AP1S2, AP1S3, AP3B1, AP3B2, AP3D1, AP3M1, AP3M2, AP3S1, AP3S2, AP4B1, AP4E1, AP4M1, AP4S1, AP5Z1, APOL1, AQP2, AREL1, ARF1, ARIH1, ARIH2, ARK2C, ARL8A, ARL8B, ARMC5, ARMC8, ARNT, ARRB1, ARSA, ARSB, ARSD, ARSG, ARSJ, ASAH1, ASB1, ASB10, ASB11, ASB12, ASB13, ASB14, ASB15, ASB16, ASB17, ASB18, ASB2, ASB3, ASB4, ASB5, ASB6, ASB7, ASB8, ASB9, ASS1, ATF4, ATF6, ATG10, ATG12, ATG13, ATG14, ATG16L1, ATG16L2, ATG2A, ATG2B, ATG3, ATG4A, ATG4B, ATG4C, ATG4D, ATG5, ATG7, ATG9A, ATG9B, ATIC, ATP11A, ATP11C, ATP13A2, ATP5F1B, ATP6AP1, ATP6V0A1, ATP6V0A2, ATP6V0A4, ATP6V0B, ATP6V0C, ATP6V0D1, ATP6V0D2, ATP6V1A, ATP6V1B1, ATP6V1B2, ATP6V1C1, ATP6V1C2, ATP6V1D, ATP6V1E1, ATP6V1F, ATP6V1G1, ATP6V1H, ATRX, ATXN3, ATXN3L, AUP1, AZU1, BABAM2, BACH1, BACH2, BAG1, BAG3, BAG6, BAHD1, BAK1, BAP1, BARD1, BAX, BAZ1A, BAZ1B, BAZ2B, BCL10, BCL2, BCL2L1, BCL6, BCL6B, BECN1, BFAR, BID, BIN1, BIRC2, BIRC3, BIRC5, BIRC6, BIRC7, BLOC1S1, BLTP3A, BMI1, BNIP1, BNIP3, BNIP3L, BORCS5, BRAP, BRCA1, BRCC3, BRPF1, BRPF3, BRSK1, BRSK2, BTBD1, BTBD10, BTBD16, BTBD17, BTBD18, BTBD2, BTBD3, BTBD6, BTBD7, BTBD8, BTBD9, BTD, BTRC, C2, CACUL1, CALCOCO1, CALCOCO2, CALCRL, CALML3, CAMK1, CAMK1D, CAMK1G, CAMK2A, CAMK2B, CAMK2D, CAMK2G, CAMKK2, CAND1, CAND2, CANX, CAPN1, CAPN10, CAPN2, CAPNS1, CASP1, CASP3, CASP4, CASP8, CAT, CBL, CBLB, CBLC, CBLL1, CBLL2, CBX4, CCIN, CCKAR, CCL18, CCL2, CCL20, CCNB1IP1, CCNF, CCR2, CCZ1, CCZ1B, CD164, CD1B, CD1D, CD1E, CD300C, CD46, CD63, CD68, CD74, CDC16, CDC20, CDC23, CDC26, CDC27, CDC34, CDCA3, CDKN1A, CDKN1B, CDKN2A, CFLAR, CGRRF1, CHD4, CHD5, CHFR, CHID1, CHIT1, CHMP2B, CHMP3, CHMP4B, CISH, CLCN5, CLCN6, CLCN7, CLN3, CLN5, CLTA, CLTB, CLTC, CLTCL1, CLU, CNOT4, COA7, COL6A1, COMMD1, COMMD10, COMMD2, COMMD3, COMMD3-BMI1, COMMD4, COMMD5, COMMD6, COMMD7, COMMD8, COMMD9, COP1, COPS5, COPS6, CP, CPQ, CPSF1, CPVL, CRBN, CREG1, CRHBP, CRY1, CST3, CST7, CTBS, CTNS, CTRB1, CTRB2, CTSA, CTSB, CTSC, CTSD, CTSE, CTSF, CTSG, CTSH, CTSK, CTSL, CTSO, CTSS, CTSV, CTSW, CTSZ, CUBN, CUEDC2, CUL1, CUL2, CUL3, CUL4A, CUL4B, CUL5, CUL7, CUL9, CX3CL1, CXCR2, CXCR4, CXXC1, CYB561A3, CYLD, DAGLB, DAPK1, DAPK2, DCAF1, DCAF10, DCAF11, DCAF12, DCAF13, DCAF15, DCAF16, DCAF17, DCAF4, DCAF5, DCAF6, DCAF7, DCAF8, DCLK1, DCLK2, DCST1, DCUN1D1, DCUN1D2, DCUN1D3, DCUN1D4, DCUN1D5, DDB1, DDB2, DDI1, DDI2, DDIT3, DEF8, DEPDC5, DIRAS3, DLC1, DNAJB1, DNAJB9, DNAJC13, DNAJC5, DNAJC6, DNASE1, DNASE2, DNASE2B, DNM2, DOC2A, DPF1, DPF2, DPF3, DPP4, DPP7, DRAM1, DRAM2, DTL, DTX1, DTX2, DTX3, DTX3L, DTX4, DZIP3, E4F1, ECE1, ECPAS, ECT2L, EDEM1, EEA1, EEF2, EEF2K, EGF, EGFR, EIF2AK2, EIF2AK3, EIF2S1, EIF3F, EIF3H, EIF4EBP1, EIF4G1, EIF5A, ELANE, ELOA, ELOB, ELOC, ENC1, ENPEP, ENPP1, ENTPD4, EPDR1, EPS15, ERBB2, ERCC8, ERN1, ERO1A, EVA1A, FADD, FAF1, FAF2, FAM20C, FAM9B, FAN1, FANCL, FAS, FASLG, FAU, FBH1, FBXL12, FBXL13, FBXL14, FBXL15, FBXL16, FBXL17, FBXL18, FBXL19, FBXL2, FBXL20, FBXL22, FBXL3, FBXL4, FBXL5, FBXL6, FBXL7, FBXL8, FBXO10, FBXO11, FBXO15, FBXO16, FBXO17, FBXO2, FBXO21, FBXO22, FBXO24, FBXO25, FBXO27, FBXO28, FBXO3, FBXO30, FBXO31, FBXO32, FBXO33, FBXO34, FBXO36, FBXO38, FBXO39, FBXO4, FBXO40, FBXO41, FBXO42, FBXO43, FBXO44, FBXO45, FBXO46, FBXO47, FBXO48, FBXO5, FBXO6, FBXO7, FBXO8, FBXO9, FBXW10, FBXW11, FBXW12, FBXW2, FBXW4, FBXW5, FBXW7, FBXW8, FBXW9, FEM1A, FEM1B, FEM1C, FGB, FGFR3, FKBP1A, FKBP1B, FKBP1C, FLCN, FLOT1, FLOT2, FNBP1, FNIP1, FNIP2, FOS, FOXO1, FOXO3, FSD1L, FTH1, FUCA1, FUCA2, FYCO1, FZR1, G2E3, GAA, GABARAP, GABARAPL1, GABARAPL2, GALC, GALNS, GAN, GAPDH, GBA1, GC, GDAP2, GGA1, GGA2, GGA3, GGH, GIMAP5, GJA1, GLA, GLB1, GM2A, GMCL1, GNA11, GNAI1, GNAI2, GNAI3, GNAQ, GNB1, GNB2, GNB4, GNPTAB, GNPTG, GNS, GOPC, GOT1, GPC3, GPLD1, GPR137, GPR137B, GPR143, GPR155, GPR75-ASB3, GRID1, GRID2, GRN, GTF2H2, GTF2H2C, GUSB, GZF1, HACE1, HARBI1, HAUS7, HCK, HDAC1, HDAC6, HECTD1, HECTD2, HECTD3, HECTD4, HECW1, HECW2, HERC1, HERC2, HERC3, HERC4, HERC5, HERC6, HERPUD1, HERPUD2, HEXA, HEXB, HGS, HGSNAT, HIC1, HIC2, HIF1A, HLA-DMA, HLA-DMB, HLA-DOA, HLA-DOB, HLA-DPA1, HLA-DPB1, HLA-DQA1, HLA-DQA2, HLA-DQB1, HLA-DQB2, HLA-DRA, HLA-DRB1, HLA-DRB5, HLTF, HPS1, HPS4, HPSE, HR, HRC, HSP90AB1, HSPA5, HSPA8, HSPB8, HUWE1, HYAL1, HYAL2, HYAL3, IBTK, IDS, IDUA, IFI30, IFITM3, IFNG, IGF2R, IKBKB, IKBKE, IKBKG, IL24, IL4I1, INTS12, IRF2BP1, IRF2BPL, IRGM, ISL1, ITCH, ITFG2, ITGA3, ITGA6, ITGB1, ITGB4, ITM2C, ITPR1, IVNS1ABP, JADE1, JADE2, JADE3, JOSD1, JOSD2, KAT6A, KBTBD11, KBTBD12, KBTBD13, KBTBD2, KBTBD3, KBTBD4, KBTBD6, KBTBD7, KBTBD8, KCMF1, KCNA1, KCNA10, KCNA2, KCNA3, KCNA4, KCNA5, KCNA6, KCNA7, KCNB1, KCNB2, KCNC1, KCNC2, KCNC3, KCNC4, KCND1, KCND2, KCND3, KCNE1, KCNE2, KCNF1, KCNG1, KCNG2, KCNG3, KCNG4, KCNRG, KCNS1, KCNS2, KCNS3, KCNV1, KCNV2, KCTD1, KCTD10, KCTD11, KCTD12, KCTD13, KCTD14, KCTD15, KCTD16, KCTD17, KCTD18, KCTD19, KCTD2, KCTD20, KCTD21, KCTD3, KCTD4, KCTD5, KCTD6, KCTD7, KCTD8, KCTD9, KDM1B, KDM2A, KDM2B, KDM5B, KDM5C, KDM5D, KDM7A, KEAP1, KIAA1586, KIF15, KIF2A, KIF5B, KLHL1, KLHL10, KLHL11, KLHL12, KLHL13, KLHL14, KLHL15, KLHL17, KLHL18, KLHL2, KLHL20, KLHL21, KLHL22, KLHL23, KLHL24, KLHL25, KLHL26, KLHL27, KLHL28, KLHL29, KLHL3, KLHL30, KLHL31, KLHL32, KLHL33, KLHL34, KLHL35, KLHL36, KLHL38, KLHL4, KLHL40, KLHL41, KLHL42, KLHL5, KLHL6, KLHL7, KLHL8, KLHL9, KMT2B, KMT2C, KMT2D, KPTN, KRTAP5-9, LAMP1, LAMP2, LAMP3, LAMTOR1, LAMTOR2, LAMTOR3, LAMTOR4, LAMTOR5, LAPTM4A, LAPTM4B, LAPTM5, LDLR, LGALS3BP, LGMN, LGR6, LHCGR, LIPA, LITAF, LMBRD1, LMO7, LMTK3, LNPEP, LNX1, LNX2, LONRF1, LONRF2, LONRF3, LPL, LPXN, LRBA, LRP1, LRP2, LRR1, LRRC41, LRSAM1, LTF, LTN1, LZTR1, M6PR, MAEA, MAN2B1, MAN2B2, MANBA, MANF, MAP1LC3A, MAP1LC3B, MAP1LC3B2, MAP1LC3C, MAP2K7, MAP3K1, MAPK1, MAPK3, MAPK8, MAPK8IP1, MAPK9, MARCHF1, MARCHF10, MARCHF11, MARCHF2, MARCHF3, MARCHF4, MARCHF5, MARCHF6, MARCHF7, MARCHF8, MARCHF9, MARK1, MARK2, MARK3, MARK4, MBTPS2, MCOLN1, MCOLN2, MCOLN3, MDM2, MDM4, MEAK7, MED8, MEFV, MEX3A, MEX3B, MEX3C, MEX3D, MFSD1, MFSD12, MFSD8, MGRN1, MIB1, MIB2, MID1, MID2, MINDY1, MINDY2, MINDY3, MINDY4, MINDY4B, MIOS, MKRN1, MKRN2, MKRN3, MLC1, MLLT10, MLLT6, MLST8, MMD, MMP13, MNAT1, MON1B, MPND, MPO, MSL2, MTF2, MTMR14, MTMR8, MTOR, MUC6, MUL1, MYC, MYCBP2, MYH1, MYL11, MYLIP, MYNN, MYO18A, MYO7A, MYSM1, NAAA, NACC1, NACC2, NAE1, NAF1, NAGA, NAGLU, NAGPA, NAMPT, NAPA, NAPG, NAPSA, NBR1, NCCRP1, NCKAP1, NCSTN, NDFIP1, NDFIP2, NDUFA3, NDUFC2-KCTD14, NEDD4, NEDD4L, NEMF, NEU1, NEU4, NEURL1, NEURL1B, NEURL2, NEURL4, NFE2L2, NFKB1, NFX1, NFXL1, NHLRC1, NKX2-3, NLRC4, NLRC5, NOAZFP, NOS1, NOSIP, NPC1, NPC2, NPLOC4, NPPA, NPRL2, NPRL3, NRG1, NRG2, NRG3, NSD1, NSD2, NSD3, NSF, NSFL1C, NSMCE1, NSMCE2, NSMCE3, NUAK1, NUAK2, NUP62, OBI1, OCA2, OIT3, OPTN, OSTM1, OTUB1, OTUB2, OTUD1, OTUD3, OTUD4, OTUD5, OTUD6A, OTUD6B, OTUD7A, OTUD7B, OTULIN, OTULINL, P2RX4, P2RY2, P4HB, PAAF1, PAN2, PARP1, PARP11, PATZ1, PAX2, PCGF1, PCGF2, PCGF3, PCGF5, PCGF6, PCSK9, PCYOX1, PDC, PDGFRB, PDIA3, PDZRN3, PDZRN4, PEA15, PEBP4, PEDS1, PEDS1-UBE2V1, PELI1, PELI2, PELI3, PELP1, PEX10, PEX12, PEX14, PEX2, PEX3, PF4, PGAP6, PHF1, PHF10, PHF11, PHF12, PHF13, PHF14, PHF19, PHF2, PHF20, PHF20L1, PHF21A, PHF21B, PHF23, PHF3, PHF5A, PHF6, PHF7, PHF8, PHLDB2, PHRF1, PI4K2A, PIAS1, PIAS2, PIAS3, PIAS4, PIK3C3, PIK3R4, PIKFYVE, PINK1, PIP4P1, PIP4P2, PJA1, PJA2, PLA2G15, PLA2G4E, PLA2G4F, PLAA, PLB1, PLBD1, PLBD2, PLD1, PLD3, PLEKHF1, PLK3, PLK4, PLOD1, PML, PNCK, PNPLA7, POLH, POLI, POLK, POMP, PON2, PPIL2, PPP1R11, PPP1R15A, PPT1, PPT2, PRCP, PRDX6, PRF1, PRICKLE1, PRICKLE2, PRICKLE3, PRICKLE4, PRKAA1, PRKAA2, PRKAB1, PRKAR1A, PRKCD, PRKCQ, PRKN, PRPF19, PRPF8, PRSS16, PRTN3, PSAP, PSAPL1, PSEN1, PSEN2, PSMA1, PSMA2, PSMA3, PSMA4, PSMA5, PSMA6, PSMA7, PSMA8, PSMB1, PSMB10, PSMB11, PSMB2, PSMB3, PSMB4, PSMB5, PSMB6, PSMB7, PSMB8, PSMB9, PSMC1, PSMC2, PSMC3, PSMC3IP, PSMC4, PSMC5, PSMC6, PSMD1, PSMD10, PSMD11, PSMD12, PSMD13, PSMD14, PSMD2, PSMD3, PSMD4, PSMD5, PSMD6, PSMD7, PSMD8, PSMD9, PSME1, PSME2, PSME3, PSME4, PSMF1, PSMG1, PSMG2, PSMG3, PSMG4, PTEN, PTGDS, PTK6, RAB11A, RAB14, RAB1A, RAB24, RAB27A, RAB2A, RAB33B, RAB40A, RAB40AL, RAB40B, RAB40C, RAB5A, RAB5C, RAB7A, RAB9A, RAB9B, RABGEF1, RAC1, RAC3, RACK1, RAD18, RAD23A, RAD23B, RAF1, RAG1, RAMP2, RAMP3, RANBP2, RAPSN, RB1, RB1CC1, RBBP6, RBCK1, RBX1, RC3H1, RC3H2, RCBTB1, RCBTB2, RCHY1, RDH14, RELA, REV1, RFFL, RFPL1, RFPL2, RFPL3, RFPL4A, RFPL4AL1, RFPL4B, RFWD3, RGS19, RHBDD1, RHEB, RHOBTB1, RHOBTB2, RHOBTB3, RILP, RING1, RLIM, RMND5A, RMND5B, RNASE1, RNASE2, RNASE6, RNASET2, RNF10, RNF103, RNF11, RNF111, RNF112, RNF113A, RNF113B, RNF114, RNF115, RNF121, RNF122, RNF123, RNF125, RNF126, RNF128, RNF13, RNF130, RNF133, RNF135, RNF138, RNF139, RNF14, RNF141, RNF144A, RNF144B, RNF145, RNF146, RNF148, RNF149, RNF150, RNF151, RNF152, RNF157, RNF166, RNF167, RNF168, RNF169, RNF17, RNF170, RNF175, RNF180, RNF181, RNF182, RNF183, RNF185, RNF186, RNF187, RNF19A, RNF19B, RNF2, RNF20, RNF207, RNF208, RNF212, RNF213, RNF214, RNF215, RNF216, RNF217, RNF220, RNF222, RNF223, RNF224, RNF24, RNF25, RNF26, RNF31, RNF32, RNF34, RNF38, RNF39, RNF4, RNF40, RNF41, RNF43, RNF44, RNF5, RNF6, RNF7, RNF8, RNFT1, RNFT2, ROCK1, RPS27A, RPS6KB1, RPS6KB2, RPTOR, RRAGA, RRAGB, RRAGC, RRAGD, RSF1, RSPRY1, RTEL1, RUBCN, RUBCNL, RUFY1, SAE1, SAR1A, SARS2, SCAF11, SCARB1, SCARB2, SCEL, SCPEP1, SENP2, SERINC2, SERPINA1, SESN2, SF3B3, SFTPB, SFTPD, SGK1, SGK2, SGK3, SGSH, SH3GL2, SH3GLB1, SH3KBP1, SH3RF1, SH3RF2, SH3RF3, SHARPIN, SHKBP1, SHPRH, SIAE, SIAH1, SIAH2, SIDT2, SIK1, SIK2, SIRT1, SIRT2, SKP1, SKP2, SLC11A1, SLC11A2, SLC12A4, SLC15A1, SLC15A3, SLC15A4, SLC17A5, SLC26A11, SLC29A3, SLC2A13, SLC2A8, SLC30A2, SLC31A1, SLC35F6, SLC36A1, SLC37A3, SLC38A9, SLC39A4, SLC44A2, SLC48A1, SLC49A4, SLC66A1, SLX4, SMCR8, SMPD1, SMPD4, SMPDL3A, SMURF1, SMURF2, SNAP23, SNAPIN, SNRK, SNX16, SOCS1, SOCS2, SOCS3, SOCS4, SOCS5, SOCS6, SOCS7, SORT1, SPACA3, SPG11, SPHK1, SPHK2, SPNS1, SPOP, SPOPL, SPPL2A, SPRTN, SPSB1, SPSB2, SPSB3, SPSB4, SQSTM1, SRC, SRGN, ST13, STAM, STAM2, STAMBP, STAMBPL1, STARD3, STARD3NL, STK11, STK11IP, STK33, STK36, STS, STUB1, STX17, STX3, STX7, STX8, STXBP2, SULT1C2, SUMF1, SUPT20H, SYT7, SYTL3, SYTL4, SYVN1, SZT2, TAB2, TAB3, TAX1BP1, TBK1, TCAF1, TCAF2, TCIRG1, TESK2, TFE3, TFEB, THBS1, THOC5, TIAL1, TLR3, TLR7, TLR9, TM9SF1, TMBIM1, TMEM106B, TMEM127, TMEM129, TMEM175, TMEM192, TMEM63A, TMEM74, TMEM9, TMEM92, TMEM97, TMUB1, TMUB2, TNFAIP1, TNFAIP3, TNFRSF25, TNFSF10, TNIP1, TNIP2, TNIP3, TOM1, TOM1L1, TOPORS, TP53, TP53INP2, TP63, TP73, TPCN1, TPCN2, TPP1, TPR, TRAF2, TRAF3, TRAF3IP2, TRAF4, TRAF5, TRAF6, TRAF7, TRAIP, TRIM10, TRIM11, TRIM13, TRIM14, TRIM15, TRIM16, TRIM17, TRIM2, TRIM21, TRIM22, TRIM23, TRIM24, TRIM25, TRIM26, TRIM27, TRIM28, TRIM29, TRIM3, TRIM31, TRIM32, TRIM33, TRIM34, TRIM35, TRIM36, TRIM37, TRIM38, TRIM39, TRIM39-RPP21, TRIM4, TRIM40, TRIM41, TRIM42, TRIM43, TRIM45, TRIM46, TRIM47, TRIM48, TRIM49, TRIM49B, TRIM49C, TRIM5, TRIM50, TRIM51, TRIM52, TRIM54, TRIM55, TRIM56, TRIM58, TRIM59, TRIM6, TRIM6-TRIM34, TRIM60, TRIM61, TRIM62, TRIM63, TRIM64B, TRIM64C, TRIM65, TRIM67, TRIM68, TRIM69, TRIM7, TRIM71, TRIM72, TRIM73, TRIM74, TRIM77, TRIM8, TRIM9, TRIML1, TRIML2, TRIP10, TRIP12, TRPC4AP, TSC1, TSC2, TSG101, TSPAN1, TSPAN8, TTC3, TULP4, TUSC1, TXNDC5, TYR, UBA1, UBA2, UBA3, UBA5, UBA52, UBA6, UBA7, UBAC1, UBAC2, UBAP1, UBAP2, UBE2A, UBE2B, UBE2C, UBE2D1, UBE2D2, UBE2D3, UBE2D4, UBE2E1, UBE2E2, UBE2E3, UBE2F, UBE2G1, UBE2G2, UBE2H, UBE2I, UBE2J1, UBE2J2, UBE2K, UBE2L3, UBE2L6, UBE2M, UBE2N, UBE2NL, UBE2O, UBE2Q1, UBE2Q2, UBE2QL1, UBE2R2, UBE2S, UBE2T, UBE2U, UBE2V1, UBE2V2, UBE2W, UBE2Z, UBE3A, UBE3B, UBE3C, UBE3D, UBE4A, UBE4B, UBFD1, UBL3, UBL4A, UBL5, UBLCP1, UBOX5, UBQLN1, UBQLN2, UBR1, UBR2, UBR3, UBR4, UBR5, UBR7, UBTD1, UBTD2, UBXN1, UBXN11, UBXN2A, UBXN2B, UBXN7, UCHL1, UCHL3, UCHL5, UCK2, UEVLD, UFC1, UFD1, UFL1, UHRF2, UIMC1, ULK1, ULK2, ULK3, UNC13D, UNC93B1, UNK, UNKL, USP1, USP10, USP11, USP12, USP13, USP14, USP15, USP16, USP17L10, USP17L11, USP17L13, USP17L15, USP17L17, USP17L18, USP17L19, USP17L2, USP17L20, USP17L21, USP17L23, USP17L29, USP17L5, USP18, USP19, USP2, USP20, USP21, USP22, USP24, USP25, USP26, USP27X, USP28, USP29, USP3, USP30, USP31, USP32, USP33, USP34, USP35, USP36, USP37, USP38, USP39, USP4, USP40, USP42, USP43, USP44, USP45, USP46, USP47, USP48, USP49, USP5, USP50, USP51, USP53, USP54, USP6, USP7, USP8, USP9X, USP9Y, USPL1, UVRAG, VAMP3, VAMP4, VAMP7, VAMP8, VASN, VCP, VCPIP1, VEGFA, VHL, VMA21, VMA22, VMP1, VPS11, VPS16, VPS18, VPS28, VPS33A, VPS33B, VPS35, VPS36, VPS39, VPS41, VPS4B, VPS8, WDFY3, WDR11, WDR24, WDR41, WDR45, WDR45B, WDR48, WDR59, WDSUB1, WDTC1, WIPI1, WIPI2, WRNIP1, WSB1, WSB2, WWP1, WWP2, XIAP, YOD1, ZBED1, ZBTB1, ZBTB10, ZBTB11, ZBTB12, ZBTB16, ZBTB17, ZBTB18, ZBTB2, ZBTB20, ZBTB21, ZBTB22, ZBTB24, ZBTB25, ZBTB26, ZBTB3, ZBTB32, ZBTB33, ZBTB34, ZBTB35, ZBTB37, ZBTB38, ZBTB39, ZBTB4, ZBTB40, ZBTB41, ZBTB42, ZBTB43, ZBTB44, ZBTB45, ZBTB46, ZBTB47, ZBTB48, ZBTB49, ZBTB5, ZBTB6, ZBTB7A, ZBTB7B, ZBTB7C, ZBTB8A, ZBTB9, ZC3HC1, ZFAND3, ZFAND4, ZFAND5, ZFAND6, ZFP91, ZFPL1, ZFTRAF1, ZFYVE1, ZFYVE19, ZFYVE26, ZMIZ1, ZMIZ2, ZMYND11, ZNF185, ZNF280B, ZNF451, ZNF547, ZNF592, ZNF598, ZNRF1, ZNRF2, ZNRF3, ZNRF4, ZRANB1, ZSWIM2, ZUP1

Column: mbc-35-ar15-s006.xls-UBE2D3-KO-GeneID
Genes (1840): ABCA2, ABCA3, ABCA5, ABCB9, ABCC10, ABRAXAS1, ABRAXAS2, ABTB1, ABTB2, ABTB3, ACP2, ACP3, ACP5, ADA, ADA2, ADAM8, ADRB2, ADRM1, AGA, AHNAK, AIRE, AKT1, AKT2, AKT3, AKTIP, ALDOB, ALG13, AMBRA1, AMFR, ANAPC1, ANAPC10, ANAPC11, ANAPC13, ANAPC15, ANAPC16, ANAPC2, ANAPC4, ANAPC5, ANAPC7, ANK3, ANKFY1, ANKIB1, ANKRD13A, ANKRD13B, ANKRD27, ANKUB1, ANPEP, ANXA11, AP1B1, AP1G1, AP1G2, AP1M1, AP1M2, AP1S1, AP1S2, AP1S3, AP3B1, AP3B2, AP3D1, AP3M1, AP3M2, AP3S1, AP3S2, AP4B1, AP4E1, AP4M1, AP4S1, AP5Z1, APOL1, AQP2, AREL1, ARF1, ARIH1, ARIH2, ARK2C, ARL8A, ARL8B, ARMC5, ARMC8, ARNT, ARRB1, ARSA, ARSB, ARSD, ARSG, ASAH1, ASB1, ASB10, ASB11, ASB12, ASB13, ASB14, ASB15, ASB16, ASB17, ASB18, ASB2, ASB4, ASB5, ASB6, ASB7, ASB8, ASB9, ASS1, ATF4, ATF6, ATG10, ATG101, ATG12, ATG13, ATG14, ATG16L1, ATG16L2, ATG2A, ATG2B, ATG3, ATG4A, ATG4B, ATG4C, ATG4D, ATG5, ATG7, ATG9A, ATG9B, ATIC, ATP11A, ATP11C, ATP13A2, ATP5F1B, ATP6AP1, ATP6V0A1, ATP6V0A2, ATP6V0A4, ATP6V0B, ATP6V0C, ATP6V0D1, ATP6V0D2, ATP6V1A, ATP6V1B1, ATP6V1B2, ATP6V1C1, ATP6V1C2, ATP6V1D, ATP6V1E1, ATP6V1F, ATP6V1G1, ATP6V1H, ATRX, ATXN3, ATXN3L, AUP1, AZU1, BABAM2, BACH1, BACH2, BAG1, BAG3, BAG6, BAHD1, BAK1, BAP1, BARD1, BAX, BAZ1A, BAZ1B, BAZ2B, BCL10, BCL2, BCL2L1, BCL6, BCL6B, BECN1, BFAR, BID, BIN1, BIRC2, BIRC3, BIRC5, BIRC6, BIRC7, BLOC1S1, BLTP3A, BMI1, BNIP1, BNIP3, BNIP3L, BORCS5, BORCS6, BORCS7, BRAP, BRCA1, BRCC3, BRPF1, BRPF3, BRSK1, BRSK2, BTBD1, BTBD10, BTBD16, BTBD17, BTBD18, BTBD2, BTBD3, BTBD6, BTBD7, BTBD8, BTBD9, BTD, BTRC, C10orf90, C2, CACUL1, CALCOCO1, CALCOCO2, CALCRL, CAMK1, CAMK1D, CAMK1G, CAMK2A, CAMK2B, CAMK2D, CAMK2G, CAMKK2, CAND1, CAND2, CANX, CAPN1, CAPN10, CAPN2, CAPNS1, CASP1, CASP3, CASP4, CASP8, CAT, CBL, CBLB, CBLC, CBLL1, CBLL2, CBX4, CCIN, CCKAR, CCL2, CCL20, CCNB1IP1, CCNF, CCR2, CCZ1, CCZ1B, CD164, CD1B, CD1D, CD1E, CD300C, CD46, CD63, CD68, CD74, CDC16, CDC20, CDC23, CDC26, CDC27, CDC34, CDCA3, CDKN1A, CDKN1B, CDKN2A, CFLAR, CGRRF1, CHD4, CHD5, CHFR, CHID1, CHIT1, CHMP2B, CHMP3, CHMP4B, CISH, CLCN5, CLCN6, CLCN7, CLN5, CLTA, CLTB, CLTC, CLTCL1, CLU, CNOT4, COA7, COL6A1, COMMD1, COMMD10, COMMD2, COMMD3, COMMD3-BMI1, COMMD4, COMMD5, COMMD6, COMMD7, COMMD8, COMMD9, COP1, COPS5, COPS6, CP, CPQ, CPSF1, CPVL, CRBN, CREG1, CRHBP, CRY1, CST3, CST7, CTBS, CTNS, CTRB1, CTSA, CTSB, CTSC, CTSD, CTSE, CTSF, CTSG, CTSH, CTSK, CTSL, CTSO, CTSS, CTSV, CTSW, CTSZ, CUBN, CUEDC2, CUL1, CUL2, CUL3, CUL4A, CUL4B, CUL5, CUL7, CUL9, CX3CL1, CXCR2, CXCR4, CXXC1, CYB561A3, CYLD, DAGLB, DAPK1, DAPK2, DCAF1, DCAF10, DCAF11, DCAF12, DCAF13, DCAF15, DCAF16, DCAF17, DCAF4, DCAF5, DCAF6, DCAF7, DCAF8, DCLK1, DCLK2, DCST1, DCUN1D1, DCUN1D2, DCUN1D3, DCUN1D4, DCUN1D5, DDB1, DDB2, DDI1, DDI2, DDIT3, DEF8, DEPDC5, DIRAS3, DLC1, DNAJB1, DNAJB9, DNAJC13, DNAJC5, DNAJC6, DNASE1, DNASE2, DNASE2B, DNM2, DOC2A, DPF1, DPF2, DPF3, DPP4, DPP7, DRAM1, DRAM2, DTL, DTX1, DTX2, DTX3, DTX3L, DTX4, DZIP3, E4F1, ECE1, ECPAS, ECT2L, EDEM1, EEA1, EEF2, EEF2K, EGF, EGFR, EIF2AK2, EIF2AK3, EIF2S1, EIF3F, EIF3H, EIF4EBP1, EIF4G1, EIF5A, ELANE, ELOA, ELOB, ELOC, ENC1, ENPEP, ENPP1, ENTPD4, EPDR1, EPS15, ERBB2, ERCC8, ERN1, ERO1A, EVA1A, FADD, FAF1, FAF2, FAM20C, FAM9B, FAN1, FANCL, FAS, FASLG, FAU, FBH1, FBXL12, FBXL13, FBXL14, FBXL15, FBXL16, FBXL17, FBXL18, FBXL19, FBXL2, FBXL20, FBXL22, FBXL3, FBXL4, FBXL5, FBXL6, FBXL7, FBXL8, FBXO10, FBXO11, FBXO15, FBXO16, FBXO17, FBXO2, FBXO21, FBXO22, FBXO24, FBXO25, FBXO27, FBXO28, FBXO3, FBXO30, FBXO31, FBXO32, FBXO33, FBXO34, FBXO36, FBXO38, FBXO39, FBXO4, FBXO40, FBXO41, FBXO42, FBXO43, FBXO44, FBXO45, FBXO46, FBXO47, FBXO48, FBXO5, FBXO6, FBXO7, FBXO8, FBXO9, FBXW10, FBXW11, FBXW12, FBXW2, FBXW4, FBXW5, FBXW7, FBXW8, FBXW9, FEM1A, FEM1B, FEM1C, FGB, FGFR3, FKBP1A, FKBP1B, FKBP1C, FLCN, FLOT1, FLOT2, FNBP1, FNIP1, FNIP2, FOS, FOXO1, FOXO3, FSD1L, FTH1, FUCA1, FUCA2, FYCO1, FZR1, G2E3, GAA, GABARAP, GABARAPL1, GABARAPL2, GALC, GALNS, GAN, GAPDH, GBA1, GC, GDAP2, GGA1, GGA2, GGA3, GGH, GIMAP5, GJA1, GLA, GLB1, GLMP, GM2A, GMCL1, GNA11, GNAI1, GNAI2, GNAI3, GNAQ, GNB1, GNB2, GNB4, GNPTAB, GNPTG, GNS, GOPC, GOT1, GPC3, GPLD1, GPR137, GPR137B, GPR143, GPR155, GRID1, GRID2, GRN, GTF2H2, GTF2H2C, GUSB, GZF1, HACE1, HARBI1, HAUS7, HCK, HDAC1, HDAC6, HECTD1, HECTD2, HECTD3, HECTD4, HECW1, HECW2, HERC1, HERC2, HERC3, HERC4, HERC5, HERC6, HERPUD1, HERPUD2, HEXA, HEXB, HGS, HGSNAT, HIC1, HIC2, HIF1A, HLA-DMA, HLA-DMB, HLA-DOA, HLA-DOB, HLA-DPA1, HLA-DPB1, HLA-DQA1, HLA-DQA2, HLA-DQB1, HLA-DQB2, HLA-DRA, HLA-DRB1, HLA-DRB5, HLTF, HPS1, HPS4, HPSE, HR, HRC, HSP90AB1, HSPA5, HSPA8, HSPB8, HUWE1, HYAL1, HYAL2, HYAL3, IBTK, IDS, IDUA, IFI30, IFITM3, IFNG, IGF2R, IKBKB, IL24, IL4I1, ILRUN, INTS12, IRF2BP1, IRF2BPL, IRGM, ISL1, ITCH, ITFG2, ITGA3, ITGA6, ITGB1, ITGB4, ITM2C, ITPR1, IVNS1ABP, JADE1, JADE2, JADE3, JOSD1, JOSD2, KAT6A, KBTBD11, KBTBD12, KBTBD13, KBTBD2, KBTBD3, KBTBD4, KBTBD6, KBTBD7, KBTBD8, KCMF1, KCNA1, KCNA10, KCNA2, KCNA3, KCNA4, KCNA5, KCNA6, KCNA7, KCNB1, KCNB2, KCNC1, KCNC2, KCNC3, KCNC4, KCND1, KCND2, KCND3, KCNE1, KCNE2, KCNF1, KCNG1, KCNG2, KCNG3, KCNG4, KCNRG, KCNS1, KCNS2, KCNS3, KCNV1, KCNV2, KCTD1, KCTD10, KCTD11, KCTD12, KCTD13, KCTD14, KCTD15, KCTD16, KCTD17, KCTD18, KCTD19, KCTD2, KCTD20, KCTD21, KCTD3, KCTD4, KCTD5, KCTD6, KCTD7, KCTD8, KCTD9, KDM1B, KDM2A, KDM2B, KDM5B, KDM5C, KDM5D, KDM7A, KEAP1, KIAA1586, KICS2, KIF15, KIF2A, KIF5B, KLHL1, KLHL10, KLHL11, KLHL12, KLHL13, KLHL14, KLHL15, KLHL17, KLHL18, KLHL2, KLHL20, KLHL21, KLHL22, KLHL24, KLHL25, KLHL26, KLHL27, KLHL28, KLHL29, KLHL3, KLHL30, KLHL31, KLHL32, KLHL33, KLHL34, KLHL35, KLHL36, KLHL38, KLHL4, KLHL40, KLHL41, KLHL42, KLHL5, KLHL6, KLHL7, KLHL8, KLHL9, KMT2B, KMT2C, KMT2D, KPTN, KRTAP5-9, LAMP1, LAMP2, LAMP3, LAMTOR1, LAMTOR2, LAMTOR3, LAMTOR4, LAMTOR5, LAPTM4A, LAPTM4B, LAPTM5, LDLR, LGALS3BP, LGMN, LGR6, LHCGR, LIPA, LITAF, LMBRD1, LMO7, LMTK3, LNPEP, LNX1, LNX2, LONRF1, LONRF2, LONRF3, LPL, LPXN, LRBA, LRP1, LRP2, LRR1, LRRC41, LRSAM1, LTF, LTN1, LZTR1, M6PR, MAEA, MAN2B1, MAN2B2, MANBA, MANF, MAP1LC3A, MAP1LC3B, MAP1LC3C, MAP2K7, MAP3K1, MAPK1, MAPK3, MAPK8, MAPK8IP1, MAPK9, MARCHF1, MARCHF10, MARCHF11, MARCHF2, MARCHF3, MARCHF4, MARCHF5, MARCHF6, MARCHF7, MARCHF8, MARCHF9, MARK1, MARK2, MARK3, MARK4, MBTPS2, MCOLN1, MCOLN2, MCOLN3, MDM2, MDM4, MEAK7, MED8, MEFV, MEX3A, MEX3B, MEX3C, MEX3D, MFSD1, MFSD12, MFSD8, MGRN1, MIB1, MIB2, MID1, MID2, MINDY1, MINDY2, MINDY3, MINDY4, MINDY4B, MIOS, MKRN1, MKRN2, MKRN3, MLC1, MLLT10, MLST8, MMD, MMP13, MNAT1, MON1B, MPND, MPO, MSL2, MTF2, MTMR14, MTMR8, MTOR, MUC6, MUL1, MYC, MYCBP2, MYH1, MYL11, MYLIP, MYNN, MYO18A, MYO7A, MYSM1, NAAA, NACC1, NACC2, NAE1, NAF1, NAGA, NAGLU, NAGPA, NAMPT, NAPA, NAPG, NAPSA, NBR1, NCCRP1, NCKAP1, NCSTN, NDFIP1, NDFIP2, NDUFA3, NDUFC2-KCTD14, NEDD4, NEDD4L, NEMF, NEU1, NEU4, NEURL1, NEURL1B, NEURL2, NEURL4, NFE2L2, NFKB1, NFX1, NFXL1, NHLRC1, NKX2-3, NLRC4, NLRC5, NOAZFP, NOS1, NOSIP, NPC1, NPC2, NPLOC4, NPPA, NPRL2, NPRL3, NRG1, NRG2, NRG3, NSD1, NSD2, NSD3, NSF, NSFL1C, NSMCE1, NSMCE2, NSMCE3, NUAK1, NUAK2, NUP62, OBI1, OCA2, OIT3, OPTN, OSTM1, OTUB1, OTUB2, OTUD1, OTUD3, OTUD4, OTUD5, OTUD6A, OTUD6B, OTUD7A, OTULIN, OTULINL, P2RX4, P2RY2, P4HB, PAAF1, PAN2, PARP1, PARP11, PATZ1, PAX2, PCGF1, PCGF3, PCGF5, PCGF6, PCSK9, PCYOX1, PDC, PDGFRB, PDIA3, PDZRN3, PDZRN4, PEA15, PEBP4, PEDS1, PEDS1-UBE2V1, PELI1, PELI2, PELI3, PELP1, PEX10, PEX12, PEX14, PEX2, PEX3, PF4, PGAP6, PHF1, PHF10, PHF11, PHF12, PHF13, PHF14, PHF19, PHF2, PHF20, PHF20L1, PHF21A, PHF21B, PHF23, PHF3, PHF5A, PHF6, PHF7, PHF8, PHLDB2, PHRF1, PI4K2A, PIAS1, PIAS2, PIAS3, PIAS4, PIK3C3, PIK3R4, PIKFYVE, PINK1, PIP4P1, PIP4P2, PJA1, PJA2, PLA2G15, PLA2G4E, PLA2G4F, PLAA, PLB1, PLBD1, PLBD2, PLD1, PLD3, PLEKHF1, PLK3, PLK4, PLOD1, PML, PNCK, PNPLA7, POLH, POLI, POLK, POMP, PON2, PPIL2, PPP1R11, PPP1R15A, PPT1, PPT2, PRCP, PRDX6, PRF1, PRICKLE1, PRICKLE2, PRICKLE3, PRKAA1, PRKAA2, PRKAB1, PRKAR1A, PRKCD, PRKCQ, PRKN, PRPF19, PRPF8, PRSS16, PRTN3, PSAP, PSAPL1, PSEN1, PSEN2, PSMA2, PSMA3, PSMA4, PSMA5, PSMA6, PSMA7, PSMA8, PSMB1, PSMB10, PSMB11, PSMB2, PSMB4, PSMB5, PSMB6, PSMB7, PSMB8, PSMB9, PSMC1, PSMC2, PSMC3, PSMC3IP, PSMC4, PSMC5, PSMC6, PSMD1, PSMD10, PSMD11, PSMD12, PSMD13, PSMD14, PSMD2, PSMD3, PSMD4, PSMD5, PSMD6, PSMD7, PSMD8, PSMD9, PSME1, PSME2, PSME3, PSME4, PSMF1, PSMG1, PSMG2, PSMG3, PSMG4, PTEN, PTGDS, PTK6, RAB11A, RAB14, RAB1A, RAB24, RAB27A, RAB2A, RAB33B, RAB40A, RAB40AL, RAB40B, RAB40C, RAB5A, RAB5C, RAB7A, RAB9A, RAB9B, RABGEF1, RAC1, RAC3, RACK1, RAD18, RAD23A, RAD23B, RAF1, RAG1, RAMP2, RAMP3, RANBP2, RAPSN, RB1, RB1CC1, RBBP6, RBCK1, RBX1, RC3H1, RC3H2, RCBTB1, RCBTB2, RCHY1, RDH14, RELA, REV1, RFFL, RFPL1, RFPL2, RFPL3, RFPL4A, RFPL4AL1, RFPL4B, RFWD3, RGS19, RHBDD1, RHEB, RHOBTB1, RHOBTB2, RHOBTB3, RILP, RING1, RLIM, RMC1, RMND5A, RMND5B, RNASE1, RNASE2, RNASE6, RNASET2, RNF10, RNF103, RNF11, RNF111, RNF112, RNF113A, RNF113B, RNF114, RNF121, RNF122, RNF123, RNF125, RNF126, RNF128, RNF13, RNF130, RNF133, RNF135, RNF138, RNF139, RNF14, RNF141, RNF144A, RNF144B, RNF145, RNF146, RNF148, RNF149, RNF150, RNF151, RNF152, RNF157, RNF166, RNF167, RNF168, RNF169, RNF17, RNF170, RNF175, RNF180, RNF181, RNF182, RNF183, RNF185, RNF186, RNF187, RNF19A, RNF19B, RNF2, RNF20, RNF207, RNF208, RNF212, RNF212B, RNF213, RNF214, RNF215, RNF216, RNF217, RNF220, RNF222, RNF223, RNF224, RNF24, RNF25, RNF26, RNF31, RNF32, RNF34, RNF38, RNF39, RNF4, RNF40, RNF41, RNF43, RNF44, RNF5, RNF6, RNF7, RNF8, RNFT1, RNFT2, ROCK1, RPS27A, RPS6KB1, RPS6KB2, RPTOR, RRAGA, RRAGB, RRAGC, RRAGD, RSF1, RSPRY1, RTEL1, RUBCN, RUBCNL, RUFY1, SAE1, SAMTOR, SAR1A, SARS2, SCAF11, SCARB1, SCARB2, SCEL, SCPEP1, SEM1, SENP2, SERINC2, SERPINA1, SESN2, SF3B3, SFTPB, SFTPD, SGK1, SGK2, SGK3, SGSH, SH3GL2, SH3GLB1, SH3KBP1, SH3RF1, SH3RF2, SH3RF3, SHARPIN, SHKBP1, SHPRH, SIAE, SIAH1, SIAH2, SIDT2, SIK1, SIK2, SIRT1, SIRT2, SKP1, SKP2, SLC11A1, SLC11A2, SLC12A4, SLC15A1, SLC15A3, SLC15A4, SLC17A5, SLC26A11, SLC29A3, SLC2A13, SLC2A8, SLC30A2, SLC31A1, SLC35F6, SLC36A1, SLC37A3, SLC38A9, SLC39A4, SLC44A2, SLC48A1, SLC49A4, SLC66A1, SLX4, SMCR8, SMPD1, SMPD4, SMPDL3A, SMURF1, SMURF2, SNAP23, SNAPIN, SNRK, SNX16, SOCS1, SOCS2, SOCS3, SOCS4, SOCS5, SOCS6, SORT1, SPACA3, SPG11, SPHK1, SPHK2, SPNS1, SPOP, SPOPL, SPPL2A, SPRTN, SPSB1, SPSB2, SPSB3, SPSB4, SQSTM1, SRC, SRGN, ST13, STAM, STAM2, STAMBP, STAMBPL1, STARD3, STARD3NL, STK11, STK11IP, STK33, STK36, STS, STUB1, STX17, STX3, STX7, STX8, STXBP2, SULT1C2, SUMF1, SUPT20H, SYT7, SYTL3, SYTL4, SYVN1, SZT2, TAB2, TAB3, TAX1BP1, TBK1, TCAF1, TCAF2, TCIRG1, TESK2, TFE3, TFEB, THBS1, THOC5, TIAL1, TLR3, TLR7, TLR9, TM9SF1, TMBIM1, TMEM106B, TMEM127, TMEM129, TMEM175, TMEM192, TMEM63A, TMEM74, TMEM9, TMEM92, TMEM97, TMUB1, TMUB2, TNFAIP1, TNFAIP3, TNFRSF25, TNFSF10, TNIP1, TNIP2, TNIP3, TOM1, TOM1L1, TOPORS, TP53, TP53INP2, TP63, TP73, TPCN1, TPCN2, TPP1, TPR, TRAF2, TRAF3, TRAF3IP2, TRAF4, TRAF5, TRAF6, TRAF7, TRAIP, TRIM10, TRIM11, TRIM13, TRIM14, TRIM15, TRIM16, TRIM17, TRIM2, TRIM21, TRIM22, TRIM23, TRIM24, TRIM25, TRIM26, TRIM27, TRIM28, TRIM29, TRIM3, TRIM31, TRIM32, TRIM33, TRIM34, TRIM35, TRIM36, TRIM37, TRIM38, TRIM39, TRIM39-RPP21, TRIM4, TRIM40, TRIM41, TRIM42, TRIM43, TRIM45, TRIM46, TRIM47, TRIM48, TRIM49, TRIM49B, TRIM49C, TRIM5, TRIM50, TRIM51, TRIM52, TRIM54, TRIM55, TRIM56, TRIM58, TRIM59, TRIM6, TRIM6-TRIM34, TRIM60, TRIM61, TRIM62, TRIM63, TRIM64B, TRIM64C, TRIM65, TRIM67, TRIM68, TRIM69, TRIM7, TRIM71, TRIM72, TRIM73, TRIM74, TRIM77, TRIM8, TRIM9, TRIML1, TRIML2, TRIP10, TRIP12, TRPC4AP, TSC1, TSC2, TSG101, TSPAN1, TSPAN8, TTC3, TULP4, TUSC1, TXNDC5, TYR, UBA1, UBA2, UBA3, UBA5, UBA52, UBA6, UBA7, UBAC1, UBAC2, UBAP1, UBAP2, UBE2A, UBE2B, UBE2C, UBE2D1, UBE2D2, UBE2D3, UBE2D4, UBE2E1, UBE2E2, UBE2E3, UBE2F, UBE2G1, UBE2G2, UBE2H, UBE2I, UBE2J1, UBE2J2, UBE2K, UBE2L3, UBE2L6, UBE2M, UBE2N, UBE2O, UBE2Q1, UBE2Q2, UBE2QL1, UBE2R2, UBE2S, UBE2T, UBE2U, UBE2V1, UBE2V2, UBE2W, UBE2Z, UBE3A, UBE3B, UBE3C, UBE3D, UBE4A, UBE4B, UBFD1, UBL3, UBL4A, UBL5, UBLCP1, UBOX5, UBQLN1, UBQLN2, UBR1, UBR2, UBR3, UBR4, UBR5, UBR7, UBTD1, UBTD2, UBXN1, UBXN11, UBXN2A, UBXN2B, UBXN7, UCHL1, UCHL3, UCHL5, UCK2, UEVLD, UFC1, UFD1, UFL1, UHRF2, UIMC1, ULK1, ULK2, ULK3, UNC13D, UNC93B1, UNK, UNKL, USP1, USP10, USP11, USP12, USP13, USP14, USP15, USP16, USP17L10, USP17L11, USP17L13, USP17L15, USP17L17, USP17L18, USP17L19, USP17L2, USP17L20, USP17L21, USP17L29, USP17L5, USP18, USP19, USP2, USP20, USP21, USP22, USP24, USP25, USP26, USP28, USP29, USP3, USP30, USP31, USP32, USP33, USP34, USP35, USP36, USP37, USP38, USP39, USP4, USP40, USP42, USP43, USP44, USP45, USP46, USP47, USP48, USP49, USP5, USP50, USP51, USP53, USP54, USP6, USP7, USP8, USP9X, USP9Y, USPL1, UVRAG, VAMP3, VAMP4, VAMP7, VAMP8, VASN, VCP, VCPIP1, VEGFA, VGLL2, VHL, VMA21, VMA22, VMP1, VPS11, VPS16, VPS18, VPS28, VPS33A, VPS33B, VPS35, VPS36, VPS39, VPS41, VPS4B, VPS8, WDFY3, WDR11, WDR24, WDR41, WDR45, WDR45B, WDR48, WDR59, WDSUB1, WDTC1, WIPI1, WIPI2, WRNIP1, WSB1, WSB2, WWP1, WWP2, XIAP, YOD1, ZBED1, ZBTB1, ZBTB10, ZBTB11, ZBTB12, ZBTB16, ZBTB17, ZBTB18, ZBTB2, ZBTB20, ZBTB21, ZBTB22, ZBTB24, ZBTB25, ZBTB26, ZBTB3, ZBTB32, ZBTB33, ZBTB34, ZBTB35, ZBTB37, ZBTB38, ZBTB39, ZBTB4, ZBTB40, ZBTB41, ZBTB42, ZBTB43, ZBTB44, ZBTB45, ZBTB46, ZBTB47, ZBTB48, ZBTB49, ZBTB5, ZBTB6, ZBTB7A, ZBTB7B, ZBTB7C, ZBTB8A, ZBTB9, ZC3HC1, ZFAND3, ZFAND4, ZFAND5, ZFAND6, ZFP91, ZFPL1, ZFTRAF1, ZFYVE1, ZFYVE19, ZFYVE26, ZMIZ1, ZMIZ2, ZMYND11, ZNF185, ZNF451, ZNF547, ZNF592, ZNF598, ZNRF1, ZNRF2, ZNRF3, ZNRF4, ZRANB1, ZSWIM2, ZUP1
